Paper: PMC11817608
Gene lists read by software from the paper's tables and supplementary files (Rummagene). Names were converted to human gene symbols, whatever the organism studied; row order is not kept.

Column: ijms-26-00978.nxml-Table_1-Gene
Genes (22): BAX BCL2 BCL2L1 CCNB1 CCND1 CCNE1 CDH1 CDH2 CDK1 CDK2 CDKN1A GAPDH HDAC6 MKI67 NAMPT SIRT1 SLC5A1 SLC5A2 SNAI1 TJP1 VIM ZEB1
